Paper: PMC11307554
Source: Rummagene, which extracts columns of genes from supplementary tables. Genes are given as human symbols even where the study used another organism, and not in the table's order.

Column: ol-28-04-14592.nxml-Table_II-PCG
Genes (18): S100A4, AQP5, HSPA12B, LCN15, CDCA5, MAP3K2, CXCL17, FOXM1, DDX5, TRIM14, BAG2, ACP5, MT3, KIF2C, DPAGT1, S100A2, HMGB1, GPX2
